Source: Rummagene, which extracts columns of genes from supplementary tables. Genes are given as human symbols even where the study used another organism, and not in the table's order.

Genes (365): ABCA3, ABLIM2, ACSM6, ADAM22, ADAMTS3, ADAT2, ADCY1, ADCY9, AK2, AK5, AKIRIN1, AKT1, ALDH1L2, ALDH5A1, ANAPC13, ANKH, ANOS1, AOC3, AP1AR, AP3M1, APOBEC3C, APOH, ARCN1, ARHGEF2, ARHGEF33, ARHGEF38, ARL4D, ASB4, ATCAY, ATE1, ATF6, ATP5PB, ATXN2L, AVIL, B3GALT1, B4GALNT3, BACH2, BAZ2A, BCAM, BCL2, BCL2L1, BICC1, BRWD1, BRWD3, BTBD2, BTF3L4, C1orf141, C1orf185, CALM3, CAMK2G, CAMTA1, CAPSL, CBX5, CCDC40, CD200, CD84, CDH17, CDH20, CDK12, CDKN1A, CEACAM1, CEBPZOS, CENPO, CENPU, CEP57L1, CHST7, CHTF8, CKS2, CLEC4G, CLEC4M, COG5, COL11A1, COL5A1, CPQ, CRYBG1, CTNND2, CXCL12, CYB5R2, CYP3A7-CYP3A51P, DAPK1, DDN, DDX19A, DDX3X, DEFB134, DERA, DHRS7B, DIP2B, DIRAS1, DNAJB4, DTX4, DUOX2, DUOXA1, EEF2KMT, EEIG1, EFNA5, ELK4, EML2, ENKUR, EPB41L1, EPB41L5, EPHA2, EPHA4, ERBB3, ERLEC1, ESR1, ESRRG, EXD3, EYA3, FAIM2, FAM135A, FAM168A, FAT3, FBLN1, FECH, FGF12, FGF13, FGF5, FGR, FILIP1L, FNDC5, FOXR2, FSD2, FUS, FUT1, FXYD6, FZD3, GDAP1, GDPD4, GFOD1, GHRHR, GLI1, GLYAT, GMCL1, GNAL, GNGT2, GPRC5A, GSG1L, GSTM3, H2BC5, HDGF, HERC3, HEXA, HM13, HNMT, HOXA4, HOXC4, HSPBAP1, IFI35, IGFBP4, IGSF22, IL16, ILRUN, INSR, IREB2, ITPRIPL2, JMJD8, KCNC1, KCNK17, KCTD16, KIAA1328, KIF1B, KLHDC10, KLHL31, KRT1, KRT74, LACC1, LANCL2, LCLAT1, LHFPL1, LITAF, LIX1, LMNB2, LNPEP, LRCH1, LRRC10B, LRRFIP1, LRRTM3, LSAMP, LYPD3, MAP1A, MAP3K20, MAP3K9, MAPK9, MBIP, MBNL3, MBOAT2, MCTS1, METTL25B, MFAP3L, MID1, MKLN1, MMS22L, MOG, MORF4L1, MORN3, MROH8, MRPS5, MS4A15, MSS51, MTCL3, MTHFS, MUC4, MYO3B, MYO6, MYOG, NACC2, NAV2, NCBP3, NCOA1, NCOR1, NECAB1, NEK11, NEU3, NIPA1, NKD1, NMNAT2, NPC1L1, NPR3, NR5A2, NTRK2, OAS2, ONECUT2, OR51E1, OSMR, PALM2AKAP2, PANK3, PCBP2, PCDH12, PDE6B, PDXK, PFKFB2, PGAP1, PHYKPL, PI3, PIAS2, PLBD2, PLEK, PLEKHH1, PLXDC1, PLXND1, POLDIP2, POM121L12, PPP2R1B, PRDM10, PRPF19, PSD3, PUM2, PURB, PUS7L, RAB30, RAD51B, RAMP2, RCN2, RELL1, RGR, RGS8, RHOJ, RNF139, RNF216, RPGRIP1L, RRP12, RRP36, RUNX1, RUNX1T1, RUNX3, RYR2, SAMD12, SAMD4B, SATL1, SCG3, SCML4, SCN2A, SDHAF3, SEC63, SERINC5, SERPINA11, SETBP1, SH3TC2, SHISA2, SHISA6, SHISA9, SHPK, SLC12A2, SLC17A6, SLC18A2, SLC2A14, SLC2A3, SLC5A7, SLC6A1, SLC71A2, SMIM12, SOX17, SPMIP1, SPN, SPOP, SPOUT1, SPRED2, SPRING1, SRD5A3, SSH2, SSTR1, ST20-MTHFS, ST7, STMN3, STRBP, STX2, SUPT7L, SYT15, TAF12, TASP1, TBC1D5, TBCEL, TCAF2, TCF24, TCHHL1, TEAD2, TET2, TGM2, TIGAR, TIGIT, TK2, TLCD3A, TLR7, TM9SF1, TMC8, TMUB2, TNFRSF12A, TNFSF10, TNPO2, TPRG1L, TRABD2B, TRIAP1, TRIM34, TRIM6-TRIM34, TXLNB, TXNDC8, TYW3, UBAP2L, UBE2H, UBE2Z, UBXN10, UPP2, VMAC, VWA3A, WDFY3, WNT7B, WWC2, YBX1, YTHDF1, YWHAB, YWHAZ, ZC4H2, ZDHHC22, ZFP90, ZNF350, ZNF420, ZNF423, ZNF493, ZNF500, ZNF529, ZNF564, ZNF623, ZNF697, ZNF699, ZNF805
Column: 41398_2026_4126_MOESM3_ESM.xlsx-miRDB_predicted_targets-Unnamed_2

Genes (366): A2M, ABCE1, ABLIM1, ACADVL, ACLY, ACVR2A, ADD2, ADGRG6, ADGRL1, ADGRV1, AGAP2, AGO1, AJUBA, AMD1, AMOT, AMOTL2, ANGPT1, APLN, APOE, APOLD1, ARHGAP21, ARID5B, ASCC3, ATAD5, ATF7IP, ATL2, ATOH8, ATP1A2, ATP6V0C, AXIN1, BAALC, BCAP31, BCAT1, BCKDHA, BRCA2, BUB1, C14orf132, C1QTNF6, CA12, CACNG7, CACNG8, CALCRL, CAMK2N1, CAND1, CASD1, CBX5, CCDC102B, CCND1, CCNJ, CD24, CD63, CDH4, CDK6, CDKN2B, CEMIP2, CENPF, CEP78, CHD1, CHML, CHPF, CHST2, CLSPN, CLTB, CNTN2, CNTNAP2, CNTNAP3, CNTNAP3B, COL13A1, COL1A2, COL23A1, COL3A1, COL4A1, COTL1, COX8A, CPE, CPLX2, CPNE2, CREB1, CRELD1, CSDE1, CTSB, CTSD, CXCR4, DACH1, DCLK2, DCUN1D1, DCX, DDIT4, DDX52, DENND11, DENND2A, DEPDC1, DGKB, DHFR, DLG4, DLK1, DMPK, DNAJB2, DNER, DNM1, DOCK6, DPP10, DPYD, DSP, DTX3L, DUSP8, EBF4, ECT2, EMP3, ENG, EPB41, FADS1, FAM111B, FAM43A, FAT4, FBLN2, FDFT1, FGFR3, FJX1, FN3K, FOS, FRAS1, FREM2, FSD1L, FST, FZD3, GAK, GAP43, GBX2, GJD3, GLI3, GPC4, GPM6A, GPR37, GPR50, GREM2, GRIN2A, GRIN2D, GRINA, GSN, GTF2A1, GUK1, H1-10, H3-3B, HDAC5, HELLS, HELZ2, HEMK2, HLA-A, HM13, HMGA2, HMGCR, HMGCS1, HS6ST2, ID2, ID3, ID4, IDI1, IER5, IER5L, IFI44, IFI44L, IFI6, IFIT1, IFITM1, IFITM3, IGF1R, IGF2BP1, IGFBP2, IGFBP4, IGFBP5, ILDR2, INSIG1, IPO5, IPO7, IRF9, ISG15, ITM2C, IVNS1ABP, JUNB, JUND, KAT6A, KCTD20, KIF11, KIF14, KIF1B, KIF21A, KIF23, KLF3, KLHL4, KNTC1, KPNA1, KREMEN1, LAMA2, LAMA4, LGALS1, LGALS3BP, LIMCH1, LIX1, LMNA, LRP1, LRP2, LRP6, LRRC10B, LRRN1, LUZP1, MAN1B1, MAP1B, MAPK8IP3, MATN2, MATN3, MBNL3, MDM2, ME2, MEIS1, METRN, MIB1, MIB2, MID1, MKI67, MLC1, MMP17, MRC2, MRE11, MRPL53, MSMO1, MXD4, MYCL, MYH10, MYORG, MYT1, NAE1, NANS, NAP1L1, NCAN, NCR3LG1, NIBAN2, NKAIN1, NPM1, NPTX2, NRGN, NRXN2, NTM, NUAK1, NUCB1, NWD2, PALS1, PAM, PAPPA, PARP9, PDE4B, PDIA5, PHACTR2, PHF6, PHLPP1, PLAGL1, PLAT, PLEKHA4, PLP1, PMP22, POLQ, POP1, PPP2R5B, PRIM1, PROM1, PROSER1, PRTG, PTCH1, PTN, RAI14, RESF1, RGS6, RHOJ, RIF1, RMI1, S100B, SACS, SAT1, SBF2, SCD, SCN1A, SCUBE3, SDF4, SELENOW, SEPTIN3, SERPINE2, SHROOM3, SINHCAF, SKIL, SKP2, SLC22A17, SLC25A40, SLC38A10, SLC4A7, SLC7A8, SLIT2, SMC3, SMIM48, SNAI2, SNTA1, SOCS4, SORCS2, SOX9, SPARCL1, SPATA2L, SPOCK1, SRGAP1, SRGAP3, SRSF10, SSR4, ST18, STAT6, STK10, STMN2, STUB1, TANC2, TCF12, TEAD4, TET1, TFAM, TFPI, TGFBR1, THY1, TIMELESS, TIMP2, TLL2, TM7SF3, TMEM158, TMEM161A, TMEM170B, TMEM47, TMEM97, TMPO, TNFRSF12A, TNS1, TOP2B, TPM2, TRIM24, TRIM71, TRPM4, TSPAN2, TUBB6, TUNAR, UBE2S, USP44, USP9X, VASP, VEZF1, VKORC1, YIPF2, ZBTB44, ZC3H12C, ZCCHC24, ZFHX3, ZIC1, ZIC2, ZIC5, ZNF121, ZNF146, ZNF292, ZNF33A, ZNF436, ZNF462, ZNF675, ZNF678, ZNF709
Column: 41398_2026_4126_MOESM3_ESM.xlsx-GSEA_DE_genes_adj_p_05-Unnamed_1

Paper: PMC13434240
